Paper: PMC10728168
Gene lists read by software from the paper's tables and supplementary files (Rummagene). Names were converted to human gene symbols, whatever the organism studied; row order is not kept.

Column: 41467_2023_44152_MOESM8_ESM.xlsx-S250_HIV_GEX_TCR_markers_0_8-gene
Caption: assigned to each phenotypic cluster. Source data for a–c are located in Supplementary Data **S5**  Supplementary Data 5
Genes (393): USP18, ETS1, IL6ST, PPP2R5C, PPP1CA, HLA-DRB5, GNG2, RPL13, ELOB, RAB5IF, TIGIT, NR4A2, IFITM2, ARRB2, SPOCK2, APOL6, FAM177A1, TNFSF10, UBE2B, TMUB2, NOSIP, CLEC2B, SP110, TNFRSF4, NFKBIZ, ARHGAP9, MTHFD2, RAC2, IFITM1, HSPA8, PIM2, FOXP1, H3-3A, MT-CYB, PPP1R16B, SAMHD1, RNF125, HM13, MT1G, IL2RG, PAG1, CHD2, RPS2, PIK3R1, DYNC1H1, GOLGA8A, MYL12A, AKNA, BPTF, CCSER2, HLA-DRB1, LDHA, HLA-F, NBEAL2, GBP5, SH3BGRL3, DUSP1, RPS27, LGALS1, RPL6, SESN3, EIF3K, MT2A, XAF1, ARID5B, LCP2, EPSTI1, PKM, PFN1, XRN1, CEMIP2, RNASET2, PMAIP1, CD3D, CHD7, RBMS1, SNX9, YBX3, WARS1, SRRM2, CD8B, FURIN, RILPL2, FAS, BCL2, PLEC, ARPC2, RPS13, NAP1L4, ZNF267, TIFA, IL7R, PGK1, PGAP1, CD247, SRGN, SLA, FLNA, CST7, ZFP36L1, MALT1, HLA-C, PDE4B, LITAF, PSMB8, PTPRE, GCHFR, LEF1, ANXA5, NLRC3, DDIT4, IFIT3, HCST, MAF, ZFP36L2, FOS, SRSF2, ATP5F1E, CD52, BST2, FTH1, UBALD2, ANXA2, CNN2, TMSB4X, ELF1, TSC22D3, HLA-DQB1, S100A11, FMNL1, PTPN2, NKTR, STAT1, OASL, GAPDH, FOXP3, PML, SRRM1, ATM, SPATS2L, ZCCHC2, GRAMD1B, ZFP36, ANKRD12, SHFL, SYNE2, PSME2, ITK, H3-3B, ABLIM1, CORO1A, ZC3HAV1, SNRNP70, MAN2A1, ARHGAP45, ARHGEF1, RPL36, MX2, HLA-E, UQCRQ, CXCR4, TXNIP, SLC38A2, RHOA, FTL, PTPRC, HLA-DPA1, OAS1, LAG3, SLFN5, C12orf75, CD99, EFHD2, ADAR, IL12RB2, HSPA5, ARPC3, PRKX, RPSA, HLA-B, LYAR, DUSP2, GBP4, IRS2, ERN1, MIF, EIF3J, MT1X, SFXN1, RUNX3, STK10, RNF145, TUBA1A, PPP1CC, PLEKHA2, CD82, RSAD2, PELI1, CTSB, PABPC1, ALOX5AP, RNF213, STING1, SYTL2, UBR2, YPEL5, SLC3A2, RORA, TRAFD1, ELK3, ATP8A1, ISG15, ISG20, TOP1, ACTB, CXCR3, GTF3A, GCC2, OPTN, CITED2, GBP2, GBP1, CASP8, TXN, GSTK1, HMGB1, PRDM1, IFIT5, TMSB10, TAGLN2, H2AZ1, REL, HINT1, BHLHE40, SBNO2, RPL13A, TTC39C, CALR, HSH2D, GZMM, CFL1, RPS12, DNAJB1, CMPK2, ENO1, CCNL1, GPI, ETV7, TUT4, KIAA0319L, STK24, EEF2, GYG1, LGALS3, NT5C3A, PARP14, PPIB, SARAF, CERK, LAPTM5, NKG7, ACTG1, RGS10, UBE2L6, EML4, FXYD5, HLA-DRA, JUNB, AQP3, N4BP2L2, IFI16, TNRC6A, RPS16, CD8A, AKAP13, PHF11, DAPP1, NUP58, EIF2AK2, MT-ATP6, EMP3, PITPNC1, DDX24, FLT3LG, B2M, IRF9, LCP1, LTB, CALM1, GGA2, RGS1, S100A6, SP100, IL32, ATF7IP, FNBP1, HAUS3, EIF4H, ACAP2, IFI44, NLRC5, CD74, AFF1, SAT1, HAPLN3, SOD2, SELL, METRNL, PNPT1, LAT, NFKB1, CHD6, OGA, TRIM22, JOSD1, GSPT1, S100A4, ATP5MG, RBM39, CAP1, MT-CO2, MT-ND4L, AUTS2, SRSF11, NCDN, GABARAPL1, CMTM6, TPI1, YWHAB, PRF1, MT-ND3, MT1F, EIF3A, SLA2, MXD4, CCL5, TRIM21, SNX6, SERF2, GIMAP7, MX1, TSHZ2, TAP1, RBPJ, TCF25, ZEB2, CLIC1, GZMA, HERC5, IRF7, MT1E, SAMD9, IRF1, NPM1, RPL10, OAS3, PTMA, BATF, TNFRSF25, DHX36, SSR4, UPP1, ZNFX1, SMCHD1, LY6E, ICAM1, HLA-A, RASAL3, PSME1, LSP1, KLF2, NR3C1, CD44, TGFB1, HELZ2, PLSCR1, SRSF7, BRD9, HLA-DQA1, MYH9, IFI6, VOPP1, ADAM19, YWHAQ, EIF5A, JMJD6, MYL6, MT-ND5, SLC2A3, SF1, TRIM25, ANKRD11, ARL6IP5
